Paper: PMC12412597
Source: Rummagene, which extracts columns of genes from supplementary tables. Genes are given as human symbols even where the study used another organism, and not in the table's order.

Column: ADVS-12-e03322-s003.xlsx-siRAC1A_siRAC1B_DEGs-Supplementary_Table_3_Differentially_expressed_genes_in_PC9_cells_with_RAC1A_or_RAC1B_knockdown_Cutoff_log2FC_log2_1_5_P-value_0_05
Genes (567): ABCA3, ABI2, ABR, ABTB2, ACAT1, ACE2, ACOX1, AFG3L2, AGBL5, AGFG2, AGR2, AHCYL2, AHR, AHSA1, AKR1B15, AKT1, ALDH1A1, ALDH3B1, ALDH3B2, ALDH6A1, ALPK3, ANKRD36, ANKRD46, ANP32B, ANXA6, ARF6, ARFGEF3, ARHGDIB, ARHGEF40, ARL5B, ARNT2, ARSB, ASB6, ATG4D, ATL2, ATP2B4, ATP5PB, B4GALT2, BDKRB2, BHLHE41, BICD1, BMS1, BNIP3, BRI3BP, BRMS1L, BTBD1, C19orf33, C1RL, C1orf116, C2orf68, C3orf52, C5orf15, CA12, CA2, CA9, CACNA1H, CALHM2, CAMK2D, CAPN5, CASTOR2, CAVIN1, CBS, CBX1, CCBE1, CCDC71L, CCM2, CD164, CD68, CD82, CDC20, CDC26, CDCA7L, CDH5, CDK9, CEACAM5, CEACAM6, CEBPB, CELSR1, CEMIP2, CEP97, CERCAM, CFAP36, CFDP1, CFL2, CHAC1, CHCHD6, CHMP4C, CHST11, CKB, CLCN4, CLIP2, CLNS1A, CLTB, CMSS1, CNOT6, COA6, COASY, COL15A1, COMMD3, COPZ1, COXFA4L3, CPLANE1, CPOX, CRABP2, CREB5, CREBL2, CRISPLD2, CRYBG3, CS, CSNK1G3, CSTB, CTDNEP1, CTSA, CXXC1, CYBRD1, CYSRT1, DAPK2, DAZAP2, DDIT4, DEGS1, DENND6A, DEPP1, DEPTOR, DGKH, DIAPH1, DICER1, DKC1, DKK1, DLG3, DLX3, DMAC1, DMXL2, DNAJA1, DNM1, DOT1L, DPM3, DROSHA, DYRK2, EARS2, ECE1, EDEM1, EEF1A2, EFNA3, EFR3B, EGFR, EHD2, EIF1B, EIF3J, EIF4A1, EIF5, ELL2, ELMO3, ENTPD7, EPHB6, ERI1, ERLIN2, ETAA1, FAM114A2, FAM3C, FAM47E-STBD1, FAM50A, FAM89B, FARP2, FASN, FBXL18, FBXO28, FCF1, FGFR3, FHIP2A, FLII, FOSB, FRK, FUCA1, FXN, FXR1, FYB1, FZD4, GAN, GAS2L3, GFOD1, GOLGA3, GOLT1B, GPAA1, GPD1L, GPR158, GPR176, GPRC5A, GPRC5B, GPT2, GRB10, GRSF1, GSKIP, GTF2F2, GTF2H3, GYS1, HACE1, HAGH, HAL, HARS1, HCAR2, HCAR3, HDAC1, HDGF, HERC2, HES2, HIC2, HIKESHI, HIPK3, HLA-B, HMG20A, HMGA2, HMOX1, HPGD, HPS6, HSD3B1, HSPA8, HSPA9, HSPE1, IDH2, IER3IP1, IFT43, IFT52, IKZF2, IL1RAP, INA, INHA, IQCB1, IRF1, IRS1, IRS2, ISY1, ITGB1, JADE3, JAZF1, JMY, KARS1, KCNN4, KCTD2, KCTD9, KDM2A, KDM2B, KIF1C, KIF3A, KLHDC7B, KLHL15, KLK5, KLK6, KMO, KPNA2, KRT80, KYNU, LAD1, LAMA5, LAMP3, LAPTM5, LEPR, LEPROTL1, LIFR, LIN7C, LIPG, LNPEP, LPCAT1, LRP5, LRPPRC, LSM7, LY6D, LY6K, MACF1, MAF1, MAN1A1, MAP1B, MAP1S, MAP3K3, MAPKAPK3, MAPRE1, MARCHF4, MAZ, MBTD1, MCAM, MCRIP2, MFN1, MFSD2A, MICALL2, MICB, MIER3, MOB1A, MSANTD3, MSI2, MSMO1, MSN, MUC16, MUC4, MYH14, MYH15, MYO1E, NAA20, NACC1, NAGK, NAP1L1, NASP, NAV3, NBPF20, NCBP2AS2, NCEH1, NCR3LG1, NEFH, NELFB, NEURL1B, NFKBIA, NHSL3, NLK, NPM3, NPRL3, NPTXR, NR2F2, NRAS, NSMAF, NUP188, OSBP, OSBPL10, OSBPL11, OSTC, OSTM1, P2RY6, P4HB, PADI2, PADI4, PAFAH2, PBRM1, PCDHGC3, PCYT2, PDGFB, PDHX, PDPK1, PDXK, PDZD4, PEG10, PELI2, PET117, PEX11A, PEX7, PFKFB2, PHACTR2, PHLDA1, PHLPP2, PKD1, PKN1, PLA2G2F, PLAGL2, PLEKHG2, PLLP, PLXNA2, PLXND1, PM20D2, POLR1D, POPDC3, PPIC, PPIF, PPM1F, PPP1R14C, PPP1R15A, PPP1R2, PPP2CA, PPP2R1B, PPP2R2D, PPP2R5B, PRKAA2, PRKAR2B, PRPF3, PRSS21, PRSS23, PSAT1, PTGES, PTPN3, PURA, PXYLP1, QPRT, RAB11FIP1, RAB23, RAB5A, RAB8B, RABIF, RAC1, RAD50, RAD54L, RAPGEF1, RARRES1, RASSF8, RBM47, RBMS1, RCN2, RDH10, RGPD5, RHCG, RHOV, RIPK4, RIT1, RMND1, RNF144B, RNF24, RNF38, RPAP2, RPIA, RPS6KB1, RRP1B, RTL10, RWDD1, SAMD8, SART1, SBDS, SBK1, SBK2, SCARB2, SCCPDH, SCD, SCOC, SDHC, SEC14L2, SEMA3B, SERBP1, SERINC3, SERINC5, SERPINB7, SERTAD1, SFRP1, SH3BP2, SH3TC2, SHISA9, SIK1, SIRT1, SLC11A2, SLC16A4, SLC25A13, SLC25A14, SLC26A6, SLC39A11, SLC39A7, SLC43A3, SLC67A2, SLC6A8, SLC9A8, SLCO2A1, SLCO4A1, SLPI, SMAD7, SMARCE1, SMYD5, SND1, SNRPD2, SNTB2, SOX12, SOX4, SPDEF, SPINDOC, SPOPL, SQLE, SRP19, SSU72, SSX2IP, STAP2, STC1, STEAP4, STK40, STRA6, STX6, SUCLG2, SUPT16H, SYNJ2BP, SYNPO, SYT12, SYT7, SYTL2, TADA3, TAF1, TAF1A, TANC2, TBC1D1, TBC1D10B, TBC1D4, TBC1D5, TBC1D9B, TBCA, TBCEL, TFAM, TGFBR1, TGFBR2, THOC6, THSD4, TIAM1, TIGD2, TKT, TLCD2, TLNRD1, TM7SF3, TMEM101, TMEM164, TMEM216, TMEM245, TMPRSS4, TNC, TNFAIP2, TNRC6A, TNS4, TOB1, TOMM34, TOR4A, TPCN1, TPD52L1, TRAF3, TRAK2, TRIM29, TRIM62, TRIOBP, TRMU, TSPAN17, TSPYL4, TST, TSTD1, TTC33, TTPAL, TUFT1, TXNDC12, TXNRD1, TXNRD3, TYMP, UBA5, UBE2V2, UBP1, UBXN10, UHMK1, UIMC1, UNC5B, UNG, UQCC5, URGCP, USP13, USP25, USP5, USPL1, UXS1, VGLL4, VLDLR, VSIG10L, WIPI2, WWC3, XBP1, XRCC4, YARS2, YBX1, ZBED11, ZFAND1, ZFP36L2, ZFP62, ZNF12, ZNF140, ZNF165, ZNF219, ZNF229, ZNF248, ZNF275, ZNF292, ZNF503, ZNF581, ZNF605, ZNF721, ZNF761, ZSCAN31
